Paper: PMC13600664
Gene lists read by software from the paper's tables and supplementary files (Rummagene). Names were converted to human gene symbols, whatever the organism studied; row order is not kept.

Column: NIHMS2208020-supplement-Table_S3.xlsx-Sheet1-Unnamed_7
Genes (2448): NKX3-1 OR56B2 SCN4A CLDN11 ITLN2 NCKAP5L ABCB11 PPP1R12A PTK2B ZNF572 TMEM144 RAB8B COL16A1 ADARB2 HSPA9 RHOJ ATP2A2 SLC51A TTBK2 BRWD3 KHSRP INSRR DSC2 NUDT2 IL22RA1 DNAH12 COL12A1 OSGEPL1 TRPA1 KCNIP3 MRAP2 TMIGD3 APAF1 HOXD10 LRRC26 KIF1A ABCC12 APBA3 INTS11 TANC2 GPS2 UGGT2 SYCE1 GRK4 PES1 ZNF737 NINL SGCG NLRP5 GOT2 NOS3 NCAPG2 EPB42 GPANK1 FGF7 KLHL9 CRMP1 ZFHX3 RPL17-C18orf32 TNIP3 ADCYAP1R1 SPC24 SPMIP6 MYO1E L2HGDH ZNF16 CCNJL ATP13A1 FKBP1B ZNG1B KPNB1 BRCC3 OR5B17 SCX DPF2 ABCF1 EPN3 RHOBTB1 COPS3 TGM2 CCDC158 DSC3 POLR1C PAGE2B GUCA1A SERPINB1 WDFY3 HOXC5 CX3CR1 GRAP2 SIDT2 SLC37A2 OAS3 ZCWPW2 CEP104 TFR2 CYP3A7-CYP3A51P MEIS2 ANXA11 AMPD1 SIM2 ABCA3 NAA10 LHX2 SDR42E2 PRAMEF5 MACROD2 GPRC5C TEX11 DPEP3 RIMBP3C CACNA2D2 SHKBP1 ANKDD1B EIF6 ZIM2 DACT3 OGFR PPP1R13B CYP2U1 CFAP74 CNOT1 CROCC SOX6 SNAI3 FBXO5 H3C3 CA7 IRF7 TMEM86A PDXP NUP205 CBL P3H3 PSORS1C2 SRRT LPCAT1 LRFN3 MYLK3 HOXA3 EPS8L1 ATXN1 UNC13D PRKCE FBLN1 PYCR2 TMC2 EPHA7 KLHL3 MED25 COL5A3 SERF1A ATG9B ZNF91 ATP2B3 FAT4 SYNPO2L CHN1 MCAM MTMR1 HAP1 ARG1 BMP3 ZNF839 CPNE1 FAM135B PATJ THSD7B ABCF2 CAMK1D FRG1 FCRL6 HRNR GARIN2 UBE3B TLR7 DNMT3L SETD1A DERL3 CNOT3 AGAP5 AMOTL1 OTOF TET3 FRY CAND1 ADAMTS18 MYO1A SYNGR2 TP53TG3 TNIK SLC30A2 PCDH15 SLC25A23 TMX3 WDR59 THOC2 CLCN6 COQ8A GJC3 TNPO2 ASPH AQP3 ADH5 VPS51 LAMA3 CATSPER1 CLDN5 TTBK1 SYT14 CNNM4 ABCF3 TSPYL2 COL9A1 GOLGA6A CD93 RFX6 ASXL3 NME4 RPS16 SNX14 WNT5A ARHGAP33 AHI1 DTNA ESX1 CUL5 SLC17A4 RNF157 MYPN HRCT1 DORIP1 TRIP11 NAA16 CSAD UGT2B28 THAP9 LMX1B SMAP2 LRTM2 ALOX15 CCDC171 HSF4 SEMA3G YIF1A TULP2 UBAC1 RPN2 ARPP21 ATAT1 RIC3 NDUFAF3 TP73 RHBDL1 A3GALT2 CELSR1 IDH1 ANK3 ATP9A LRRC71 SKP2 FAM3D OTOP1 KICS2 ZNF709 SMC1A ACAD10 ELN RALGPS2 PRX TGS1 AJAP1 TLE6 PACSIN3 TRMT2A IL7 FBXO17 ROCK2 CEP112 CTNNBIP1 R3HDM1 MYCBP2 MYCBPAP SACS ABCA10 ELAPOR1 SFN ZNF729 RPS9 ADCK5 ZNF185 KLK13 ANO4 KIF2B MTMR14 LCMT2 TRPM2 ZNF791 EPHA1 MROH2A UMOD CRLF1 KCNN1 PRAMEF2 ZBTB12 TARS2 NPAS4 FAM219B TESC YLPM1 HAUS5 CALML3 ODAPH NLRP11 PIWIL3 ADAM11 RRAGC KCNS3 ERCC6L2 RANGRF TOPAZ1 LOC102724197 TSGA10 APOBEC2 GTF2IRD2 PCDHB4 IRX4 SIK1 CPLX1 OVCH1 MAP4K1 RGS6 CALD1 MMP12 CUBN TBC1D21 LIPG OR1D2 D2HGDH DIMT1 PCDH1 SHPRH ARHGAP36 SPEG GLYATL2 CCDC14 POLR3E MYC FIGN SFI1 SLFN11 CABP1 ESRP2 SSX7 CAPZB HAO2 TMSB4X NIBAN1 GLUD2 SLC22A1 MZB1 NECAB2 TBC1D8B FAM171A2 ADGRB3 DHODH SH2D5 GCC2 ZNF688 TAB3 ACSS1 ATP11C SYTL3 COPS4 LRCH1 CLHC1 CD226 MFSD2B GGT5 PSMD2 APOA2 CARD11 CKAP5 OBSCN PYGO2 CALML5 AMY1C PDZRN4 IGFL2 BRD8 ADCY5 RELN EFCAB12 PDE10A PRKCSH CADPS COL15A1 POU3F1 OPLAH ZNF197 VIM ARSH GFM1 GFM2 MYOC PPARA TUFM UNCX PHACTR3 CDH2 CPXM2 RFX3 PLCD3 PRKAB2 AKAP8 GDF7 RBFOX1 CHRNE PDLIM2 PDE8B PSMB9 CABS1 RRP1 TTLL5 SLC5A6 VPS41 AKAP13 ME3 CSNK1A1L AOC3 MYT1L KRT8 ACTL8 GLRA2 CBFA2T2 BNIPL PDIA6 THBS2 PTGFRN ERCC3 RNF180 PEG3 ODAD4 RAB3GAP2 BYSL LRRN4 FAM228B MATR3 WASHC2C ATXN1L RBAK-RBAKDN SLCO3A1 PSG2 PCDH18 CHAD BPI MTPAP CFAP52 IL18RAP NCSTN PLEKHA6 MYO15A GIPC2 TSPEAR VPS13D DYSF VAX1 FHL1 DDC ZNF648 USP42 LRRC74A SLC44A5 ETV3L GTF2IRD2B REL ANO10 LTBP2 NAA11 GIPR PTX4 ZFY TEPSIN TM9SF1 SASH1 PLEKHD1 NLRP10 KCNS2 HMG20B RAPGEF1 TKTL1 MYO7B HMCN1 MRGPRG SHB GIPC3 NSUN7 FSIP2 AHNAK DUSP22 CLEC7A ALPK3 CSMD3 FNDC1 LIPE EDEM3 SPTBN5 LCAT MAP1B HEATR5B KCNK3 ZNF8 ZNF280C SPICE1 RABEP1 IGSF11 KNG1 HMX3 ENDOV LCT RNFT2 UBE4B TET2 COX6B2 CEL PAX9 USH1G FAM131B HIP1R BRD7 RAB44 KIF16B SSBP1 PRDM11 SNRPC IL34 OGFRL1 TRIM15 RHBDF1 PFKM KALRN SLC18A2 SLF2 PPP1R3A VAC14 COL11A2 THBS4 TCF4 KRT26 CFAP46 CATSPERD HES6 IPCEF1 ITGA2B CASZ1 TRIM23 XKR8 ACADL MUC16 LONRF1 ZNF546 CUTC PCDHA1 PAK5 GADD45GIP1 SLK EXTL2 FAM47C NAALADL1 RNF187 SLC13A1 GABRE CD4 BMP8B CHD1 ANKRD44 KCNC2 ANKS1A NMT2 MGRN1 AMY1A TOP2A CEP162 ENO1 AFF2 EZH2 DHRS11 IL20 SREBF2 CCDC188 SLC14A2 USH2A KIAA1958 PNPLA2 ERLIN2 TIMELESS TEAD1 DGCR8 AASS TMEM25 BCL2A1 FES DNAJB12 ZFP36L2 ATP7B TRIM26 ARL14EP ATM ANK2 NSMAF SLC30A8 SYS1 POGLUT3 TUBB4B HENMT1 KIF26A ASIC4 ELL LPA RAD23B CACNB2 LHCGR CLN3 PHEX BCAS3 PRAF2 OVOL1 RAD52 POLRMT NPLOC4 SACK1B SULT1C2 TARM1 ZAR1 PCSK6 RNF103 CTRC DIP2C RACGAP1 TBC1D32 ADAMTS4 MGAT1 AACS HEPN1 RABL2A CDH15 NXPH3 ZWILCH ARL6IP5 TTLL12 CDC42BPB ZNF687 SIGLEC8 SPTB H2AX TMEM209 PMS1 SPATA31A1 FNDC3A INHA MMP8 ATP9B PRRC2C MAMLD1 HDAC4 COPB2 MRPL28 NFE2L2 ITGAM OLFM2 ZNF598 LAMA1 DNAJC6 SMYD3 LAMC3 USP26 ERCC6 ITGA8 ASB5 NCKAP5 CYP11A1 MRFAP1 DNAI7 LTBP3 KLHL33 KRT9 ZEB2 RGS16 BAX NKIRAS2 MAGEC3 ITGAD OR1S1 CASKIN1 SPIN3 EGFR SRPK1 GOLGA6L9 TRIM67 TRIM46 LRP4 ALG13 NSD1 RND2 ARHGAP40 GPR78 ZNF33B AFG3L2 SMG9 CAMTA1 PLXNA2 ALDH1L1 MYPOP ANKRD30BL LRP10 ONECUT1 GPRASP2 LRP1B CDK5R1 CLTB EDIL3 DNHD1 TMEM201 IPO7 SLC38A1 FDFT1 MARCO GRM2 RSRP1 NXN AP1B1 RBBP8 FLG MMS22L TMEM26 GALNT15 CEP192 NID2 DACH2 TMEM87A ZNF484 PTOV1 CASP14 EIF3E GRIN2B NPTX1 TIPIN ACAD11 WEE1 ZDHHC13 USP7 APOF RASGRF1 FAM120C DENND4B TBXA2R SGF29 SEPTIN11 USP24 LARP1B MEX3D OSCP1 MCM7 KLHL25 STAT2 IL27 TNFAIP3 TMEM161B LONP1 CCSER1 DNALI1 VAT1 AVIL ADAMTSL4 SEC14L5 ADAMTS12 MLPH AAK1 CFAP95 LGI4 NSD2 ZFR2 TANGO2 DNMT3A AK2 GMNC COL9A2 RUNX1T1 TRIM22 KIFBP SLC17A6 GPAT2 DVL1 TLN2 NKX2-3 APBB1 WDR11 RYR3 NUP93 PPIP5K1 AHNAK2 GPR37L1 AQP6 RAD21 TUSC3 TSKS BARX1 S100PBP SPDYE4 MRPL37 ACTN1 MTMR10 AFG2A CDK5 KCNF1 CLCN5 GCLC GALNT10 ACOT2 HECW1 FAM178B SGPL1 NRCAM RYK ABCC2 RTBDN TUBGCP6 SFMBT2 OR10H4 PLCH2 ZFYVE28 MRPS10 CC2D1A SRCAP MYOM3 KRTAP4-5 RABEPK SIK3 DRD4 SLC13A4 OR2T27 P3H2 CLEC18C KDM2B METTL9 MARCHF11 PIWIL1 PRRC2A DTX3L CABP2 LRCH3 COL22A1 ARHGEF15 CYP46A1 ARHGEF10L DNTT USP34 ATG7 SCARA5 PTPRR COL11A1 RBP7 PKD1L1 RILP RIPK3 MXRA5 SCARB1 ZFHX2 LYPD4 CSMD1 KMT5B LPCAT4 TNFAIP2 CRTC1 CSNK2A2IP CCDC146 ANKRD36B TMEM94 PGR CKMT1B CTR9 PRPF39 COLEC11 OR6C6 CDHR1 RGS12 PLIN3 OR4K15 RFPL2 EXOC8 DUS4L ZRSR2 SPDL1 POLR1B DKC1 RNF10 FCHO2 LAD1 POLR3GL DELE1 LARP1 MOCOS TNF KRT34 SRCIN1 NPAP1 UGT8 BTAF1 MUC5B LRRTM4 SLC9A4 FAM131A PIP4K2C KCNK2 DNAH10 STAB1 CHODL ZCCHC8 PRAMEF6 DIDO1 LRP5 PRDX5 FRS3 KCNK9 AMIGO1 AXL BTNL9 MYO1F DYRK1B RYR1 MYRFL TBX22 VCX SMPD4 ARFGEF3 CIT ABCA4 FHIP1A TRAK1 TTC38 PPM1E S100A8 CAPN5 OR2AG2 TNRC6A ITPK1 ASCC2 ZNF23 PPP1R13L MLXIPL H1-6 PCSK2 MAP2 LALBA MEGF8 PTGER1 ZNF480 DOCK4 COL25A1 RXFP2 PDXK ZNF678 ACCSL CHST9 NUDCD1 SLC13A5 RC3H1 GAGE13 SORCS2 CHD3 WDFY4 TMEFF2 CADPS2 LRRC1 WDR6 NPAS2 CCDC198 DCLK1 PLCH1 ABAT MYH7B SCO2 ZFP57 PLA2G4D KYNU TRIM64C CASR ZXDC AQP9 TWF2 CHL1 NSUN5 SOX3 PDZD2 ZSWIM8 NES TENT4B LARS1 NFIB TAF5 GPR19 NCOA5 NAV2 HNF4A CLTCL1 RFPL4A RHOB SLC11A2 RESF1 ZNF432 LGR6 PLD2 FBXO43 EFNB1 NT5C3A RNASE10 ERBIN VIPR2 DDX28 CEP97 HYDIN RGMA LIX1L DLG2 OR5D16 MORC4 RPRD1B SPTBN2 BCL11A OR9Q1 CDH12 PSME4 ATP6V0E2 PAQR7 TNKS HECW2 MRPS14 SLC71A2 CERT1 EVPLL GAS7 KCNN2 TTI1 CARD16 ZNF883 MROH2B OIT3 ANKRD37 TRPV3 NTN4 RNF167 SETD1B PRKCA PPP1R18 SUGP1 PPP2R3B PCDHA6 TMPRSS15 NHP2 TERF1 SCN9A UNC5D TCF25 CABP5 SDK1 ARMCX4 MAPDA MDK BST2 TNFRSF19 GLYATL1 PRR14 OGDH CHTF18 CNTFR FAT3 HPSE2 STAT1 TRRAP ZNF665 TMEM106B ZYG11A AKR7A2 KIAA1755 MZF1 VAV2 ZNF780A FGFBP3 GRID2 GFRAL KLK5 TNS3 LHX8 TRABD2A MECR PARD3 PIK3R1 DEF6 ESCO1 EIF2AK4 LBP MANBAL COL3A1 WNK2 FANCA SNAPC4 PAQR5 ANO1 GRIN1 FUT8 SKIC2 KCNH2 KIRREL3 TOX3 ENTPD4 MPRIP ZNF304 GABBR1 SNRNP70 SNX22 SCRIB PCLO NLRP13 COL27A1 EHBP1L1 DCLK2 ZNF587 AFDN RNF135 CCKAR CHD5 CLCNKA SDC3 ZFYVE26 PLA2G6 KCNN3 TGM1 DMD HECTD1 ZMYM6 DNAH5 GRIK3 TMEM200A TRAF1 SLC6A13 EP300 EPS8L2 UBE2C GRM4 CACNA1F PID1 MMP17 CRYBG2 ZNF292 ETNK2 KAT6B NCALD PKHD1 GYS1 CCDC85C FBN2 TMEM175 REPS2 STT3B PTPRH SUGP2 KCNU1 CYB561 LAMA5 F2 SLC24A3 KIF1C NACA SLC22A9 TMEM222 NLRP4 PLAAT5 MAP4K4 AOX1 SLC4A11 GJA1 LDB2 HS3ST1 MPO ZNF761 PDE4B SPRED2 CTTNBP2 ATP2B2 EAF1 SLC25A48 BRINP3 PLB1 CAPS RP1 SLC35F3 HSPBP1 C2 GPR45 SNRPN ZC3H18 ZNF300 ANKRD66 POT1 KAT6A OR52W1 ZBTB37 CXorf49 HIPK4 MID1 MIDEAS PROP1 TMLHE CECR2 RBL1 PEMT UBTF ELFN2 DSG4 OR8D4 DSEL SLC16A3 TACC1 DYNC2I1 CDC25A PDILT TMC6 RHEB PLEKHG5 PKD1 ZMYM3 RNF223 LRTM3 LENG8 ZFYVE27 ANGPTL6 OR5M10 ANO8 BUB1 KIF4A NIPAL1 AGO4 DNAAF5 PPT1 SH3PXD2A CEACAM20 LATS1 POP5 ADSS2 ADAM7 DENND2C SLC6A3 TXNRD2 LAMA2 PTPRT PASK EGFLAM FARP1 PKHD1L1 ZBTB38 IAPP TPRX1 CYP26B1 LRCH2 PTPN18 CACNA1H GALNT18 ATP8A2 MIS18BP1 FMO1 PPP6C RC3H2 BSN NRXN3 RASA2 HTT NCOA6 MAP2K2 DLX5 CRYBG1 TTK OLFM3 MARCHF7 MEI1 EYS PABPC3 TP53TG3B EEF1G MAP3K10 GLUD1 DUSP9 TOM1L2 FAM13C LRP6 NPM1 SLITRK5 FMO2 NFE2L1 CNTN5 NEGR1 TBL1Y FLRT3 GRK2 SLC24A2 SNX27 KCNA2 COL4A6 OSBPL7 OTC MYOCD KDM4B DISP3 ADAMTS2 SPRED1 POP1 POLK GLI2 TNS4 SOS1 FAM120A IL24 MYO5A MYCN SLC14A1 TRAPPC9 ASXL1 CELSR2 SANBR TROAP MGAT3 SALL4 CHST3 PDK2 EFHD2 THBS1 DLX1 KRT76 OR4S1 LRP1 ARMC9 RBM23 NOS1 TMEM132D DHX36 LCE4A THEMIS2 USP16 AKAP11 NYAP2 ANKRD33 NUMB SWT1 MS4A2 TRIM56 BCL10 ATP13A2 TNRC6C IL13RA1 SCPEP1 MICALL2 ALOX12B FRMD6 ZBTB40 WAS TFAP2B EXOG FAM168B SCAPER SHISA6 HK3 FIRRM GTF3C1 WT1 CD300LF SULT2A1 CYP2A7 GTPBP8 DACT1 ZXDA RECQL STAR ADAMTS17 NMD3 RASAL2 ZWINT RPUSD4 NFE2 TOP1 CDC42BPG HDAC1 TMEM9B U2AF1 CAMK1G LUZP2 SP100 CDC40 TONSL ALDOC TIAM1 OSBPL6 VPS36 PITPNM2 PUM1 RBP3 DDX41 TACC2 CCDC184 VEGFC ADAMTS7 RCAN1 MESP2 LMTK2 ARHGEF5 ENGASE SLC35H1 HEY2 CEP295 AATF UBR4 GAB4 SMG1 DNAAF2 PLPP3 FLNC TLL2 BEND7 DNMT1 PPP5C IL17RD CBARP SERPINB11 DCAF8L1 BAIAP2L2 ACTBL2 SLCO1A2 TRAF3IP2 PPFIBP2 VWA1 SART1 AP4S1 PLEKHG1 SLC35F4 PDE9A PUF60 BEX5 PIKFYVE FOXJ3 KCND1 DCST2 OVCA2 MCF2L2 SPAG4 POTEH VRTN CACNA1D PKDREJ MMEL1 OLIG3 GABRA5 UGT1A6 SEMA3D AR NGFR MUC4 LRRC40 PIK3CG NWD2 CARS2 ADGRV1 ZNF676 CAD TMEM121B PTPRN2 HPS1 DMP1 GPM6A GAP43 MYH14 HMCN2 FAR2 ILK SLC25A22 PREP ME1 FAT2 GRIP2 ANKS1B CFAP107 KIF21A SLC38A4 PLEKHO2 YIPF3 ZNF35 CHD2 NUP210 DOT1L ZNF740 TRPM8 WDR83 FDPS USP11 RIT1 KLHL18 TGFB2 AGRN FAM181A PPP3CA CYP3A4 NRAS PUM2 RNF212B URM1 JAKMIP3 SLC25A14 DNAH6 VCAN NTRK2 CSMD2 ANKRD13D CDCA5 KCNJ11 SUCLA2 PLA2G4F GUCY2C ZMYND8 ZAN BCORL1 CASKIN2 PRR5-ARHGAP8 PRDM1 DNAH3 ANXA1 EMILIN2 CTTNBP2NL CACNA1A P3H4 RAPH1 EXD3 CPSF1 SON NOS1AP SHOC1 MIA2 WHRN DLG3 FRMPD4 OR1G1 PPFIBP1 DCHS1 COL6A2 GAPVD1 LRRC7 NELL1 MYB PYROXD2 PPP2R5D MANBA PNPLA6 NR2E3 FBXL4 ASH1L ATRN SLC12A9 SYNPO2 SAMTOR RAD54L2 MAGEH1 IYD FAM47B RPL29 HCN4 ENPP3 SEC14L3 RBP1 CNKSR1 BANF2 EDC4 TNFRSF21 MAGEB10 ARFGAP1 PLA2G4C TREM2 SPAG8 MAGI1 WASHC2A EPB41L4A AMBRA1 ZNF462 PHLDB3 HAPLN3 MC1R WDR70 E4F1 ABLIM2 RPL10 PPP1R9B SLITRK3 VWA2 ZNF488 RGSL1 RBM28 C22orf39 EMILIN1 ATAD3C NXF1 APOBEC3F ZBTB48 F10 MSR1 ACO1 PCDHA7 TOR3A HCRTR1 SLC7A4 ERN1 RNASEH1 VPS35L ZNF573 ERC2 DNAH9 SLIT1 BPTF DSCAM CACNA2D3 COL20A1 NAA40 TNFAIP6 PPM1F FREY1 MORC1 TTN CR2 SNTG2 RPRD2 FAM120B TMEM171 SLC38A12 PLCE1 MAP3K9 FLG2 ARHGAP31 TGM5 SLC52A3 RFLNA USP6 RNPEP GRB14 CFTR ITPR3 FCN3 OR56A4 CDK18 BSG RPL4 OR4C46 DOK6 ARFGAP2 TNFRSF1B SYNPO HUWE1 SPG11 FBXO38 POLR2E STK17A TMEM259 ABCB9 PPFIA2 EXOC2 MTMR7 IGFN1 RND3 ZNF568 PEG10 NEXMIF HOXD3 OR2L13 ADAMTSL1 DIAPH2 FKTN CSNK1A1 MSL1 HECTD3 FNTA TBCB FIGNL2 AVPR2 TDRD12 SNX32 CD8B ICAM2 NQO1 KNDC1 POLR2B PKD1L2 HOOK2 TIPARP CSRNP3 CEBPD PCDHGA2 SAMD4B C8A CNGA3 DST VWA5A GPR152 NMBR PREX2 NELL2 CCNF EFCAB5 PCBP2 SLC29A1 PALS1 PFKFB2 THOC6 IGF2R PDPR SVIL SMC3 SLC2A9 SBNO2 ZFYVE21 C3 PPP1R16B TUSC1 PANK2 DDR1 DNAI4 FBXW10 GUCY1B1 LRRTM2 CSPG4 PTPRS ARHGEF16 TIPE1 MAGEC1 CEBPA CENPP EHD2 KRT85 CTPS2 USP3 ACSBG1 ATP2A1 GIMAP8 TTF2 PLXNB1 LGSN ARHGEF28 HOOK1 TRIM48 TERB2 CNTN4 SPHKAP NEO1 KCTD14 CFAP65 TMEM215 ZDHHC5 ELP4 SYNGAP1 MED22 QPRT EXTL1 APCDD1 DPH7 GNG10 STAT3 LAMC2 DPP4 PCDHAC1 SUPT16H SDR16C5 GCFC2 CARD14 RHBDL2 ZC3HAV1L ZCCHC2 PAX4 HOGA1 TDRD9 DAB2IP SPOCK1 LARGE1 CHD9 C6orf15 ARID1B SS18L1 FIP1L1 FBN3 AZIN1 SMARCD2 WNK3 ABCB6 PPFIA1 MIMS2 IL22RA2 MRGPRE TNPO1 WFIKKN1 DBNDD2 PLXNA3 PLEC KLF12 ZNF280A ZIC4 WAC NOS2 WFDC3 ISYNA1 ARHGAP27 CDH19 PDZRN3 TCERG1 ALS2 NDST3 RASD1 TRPC6 SDK2 KIAA0825 EWSR1 ADIPOR2 TTR NRN1L KIDINS220 DMBT1 KCTD8 ATP6V1H GLIPR2 EPS15L1 SRPRA KIF1B ARHGEF26 RPL18 PLEKHG2 PTPRN KRT74 PPP1R15B IRGC VPS16 ZNF516 SNED1 FILIP1 C11orf71 PTPN12 ITGA10 ADAMTS15 FUOM OR2T7 KIAA0586 ZNF469 SH3BP4 SEMA4C DNAH8 PCSK1 POR MYO3B GPR108 GAPDH ENOPH1 SAA1 ODAD3 CDH23 MAP3K19 OTOG PRSS23 HYAL1 STK36 SSTR5 ZNF782 BOLL GDPGP1 BPIFB4 AP1M1 NDE1 ENOX2 TCF7L2 SH3RF3 TRPV6 APBA2 CLEC11A STYK1 RASGEF1C ARID4A KLK12 HECTD4 TNFRSF11A COL4A5 OR4A5 FLT3 TOR1AIP2 MTCL1 ARHGAP12 TMEM192 ZC3H12D ZNF385D SCNN1A PRAMEF15 MMRN2 PIK3R2 N4BP2 EFCAB8 PHF8 TMEM184B ALPK2 ACAN NXPE1 PXDNL OR5AS1 UQCC4 ETV6 TECRL TMTC1 NR0B1 MARCHF9 OR10H3 ARSB GOLGA4 EPHB3 CAPN13 MUC12 ZDHHC19 C1orf146 AIFM3 CCNC CNOT6L PFDN5 PDS5B CLVS2 RHPN2 DPP6 ARHGEF19 AKAP1 PTPN11 AMDHD1 PADI3 IMMP2L AADACL2 ATXN2 DPP10 DOCK10 OPA3 MAMSTR ITGA4 DAPK3 ONECUT2 SLC5A4 LSP1 SPTLC3 SUN2 CCDC149 MAST4 DIPK1B CCDC39 C4orf54 FASLG SUCNR1 MAGT1 DPY19L1 SNX15 MAPKAPK5 UTP4 PSD2 RFC3 EVPL IGDCC4 PRR33 ARAF CALY IGSF10 HSPH1 TAS2R40 H2AZ2 BTBD9 RERE KLHDC3 ACOT4 FASTKD4 INTS1 ZFAND4 SLC7A9 CACNA1E CNTNAP5 CSK COL28A1 SYCP3 MYH1 PLXNA4 RNF144A ACAP3 NELFB BCOR PSEN2 KLHDC10 PABPC4L CHRD SRRM3 PGP ACAP1 CXorf49B ARHGEF37 NUP214 NAA25 CYP27C1 ACTN2 NACC1 LEMD3 KMT2A EPHA3 RASSF8 CXCR5 PKD1L3 ADGRG1 ALMS1 PLXNB3 RYR2 COL6A5 TENM4 EPHA8 SETD2 APLP2 TDRP DNAI3 KLHL14 SULF1 LNX2 PAEP GATA2 EIF3F KCNH8 PWWP2B CIAO3 TRIM29 NFIA CCDC40 UBE2T MRC2 PRAMEF1 DNAJC2 TGFBR3 MCM2 TOGARAM2 RUNX1 RABGAP1L ROGDI SNPH RBBP8NL HELB NBEAL1 DPP3 HSPG2 SORBS1 CCDC90B TSPAN31 LDLRAD4 RPP25 ADAT1 PHKA2 TBX20 ALDOB N4BP2L2 B3GALNT1 ADGRD1 SECISBP2 PRLR SMARCA4 ANKRD30A KIAA0408 VPS18 TSHZ2 FLT1 ADAMTS9 HNRNPK PCNT SPOCD1 ATP11A TAFA4 PRPF8 PDE4DIP TNC SLC12A3 DHX58 CBX3 SACK1A ZNF518B SMAGP NOL8 SRSF2 ACBD3 CNTRL MCF2L TM7SF3 VWA5B1 MITF KNTC1 CPED1 FAM171A1 NCOR2 ARHGEF9 ZPLD1 TPM1 WDR72 CCDC121 COL6A6 DLGAP2 DIP2A DCAF11 C2CD5 PAPSS2 CRACD YOD1 MUC19 LRRFIP1 PPIP5K2 CLASP1 PISD BIRC6 NOX4 ARHGAP26 ZNF148 SLC25A27 CPEB3 DGKH CEP126 ZDHHC18 ARL3 ABCC6 GUCY2F HDAC5 ABCC8 ADCY9 PARPBP MIGA1 OSMR ANK1 DUOX2 OAS2 WDR33 SLIT3 RNF207 KRT13 TRIM6-TRIM34 MAPK8IP3 MYO18B FAM114A2 SELENOO SLC2A5 CWC27 LCE3A FLNB RP1L1 ITIH6 C2CD3 HEYL SDAD1 KMT2D CACNA1B PARVB ROBO2 ZNF585B RAI14 KHNYN PIK3C2G KCNK13 COL6A3 SNRNP48 RHBDD1 IQSEC3 YTHDC1 CMIP GTF2IRD1 BAHD1 ZNF473 USP9Y IGFBP3 CPB1 CLDND2 NDST4 ADCY8 POLR3B NPHP3 CTBP2 MYO10 GATD1 KIAA0319 GCKR USP10 CTAGE1 H2BC5 PANX3 LSM6 PATL1 CDX4 FAT1 IGFL4 H3C8 PPM1N CCDC137 OR1E1 PHC3 SCN1A ZNF561 SYT4 ASXL2 RAB35 GREB1 URB2 ROR1 BMP15 RAG1 SAFB MYH2 STAT5B PCSK7 SRSF11 DGKG SCCPDH RIPK4 LRRC10B GUCY1A2 COL4A2 FSHR NLRX1 TENM2 PHLDB1 VPS39 RAPGEF4 ANKRD36C C17orf78 MRPS5 RSRC1 G6PD SLC25A28 VPS13B DNAH2 RUBCN KIAA1614 PLXNB2 KRAS AP1G1 CLSPN SDHAF2 SIRT1 ATP1B3 DENND3 DOK3 GOLGB1 WDR81 CRX TP53TG3E ADARB1 CFP CCER1 BLTP2 KIF18A MVB12B SH2D3A OSBP2 DDX55 SEC31A NOTCH3 CFAP20DC CHST7 HOXA10 MAGI3 ZNF326 CCDC60 RAD21L1 FOCAD ZNF512B FBXO27 FAXC C6 TRAPPC10 ERBB3 LRFN5 ZNF165 RBM47 TIAM2 CDH13 ABCG4 MYH15 C9 AHCTF1 XDH ARHGAP9 RTL1 KDR USP29 OTOL1 GLRX SPRY3 STK4 SCLY BLTP3B DCTN3 TCHHL1 HCN1 MME GRIA2 GRB7 PRICKLE4 ALG8 SOAT1 ANAPC2 SNRPA PRR16 MLLT10 SULF2 ZNF562 MGA EIF4G2 ACSM5 CDH4 DLG4 AASDH ZDHHC11 BTBD2 SFXN2 BACE2 C20orf96 LRRC66 UBTD1 PCDHB8 COL17A1 RPS6KA1 DCC PDS5A ADGRA1 CEMIP2 LMBR1 SHISAL1 KLHL29 SIPA1L2 TNFSF13B UNC5B PCDH11X SZT2 TRMT6 SLC25A26 RREB1 NYNRIN CPN2 B3GNT3 CYP1A1 SPATA31C1 GRIN3B PHF6 CYP4B1 NOD2 PTBP3 TUT4 SMPD2 LPIN1 ZNF423 NCOA3 TMEM52 RABGGTA ADGRA2 GALNT8 RIMBP3B ARHGAP17 RASAL1 AAR2 CRNN SLC6A1 PDGFD ZNF620 SCAF1 GTPBP2 ARCN1 TNXB COL2A1 MYO7A SAPCD2 NRBP1 MYH6 IDH2 DLL1 NTF3 MELK APOC4 PCDHB3 MMP24 BDNF VPS4B PI4K2B SRMS TMEM121 CHST6 SIAE MBTPS2 ADAM12 ABLIM3 RNF113A STAG2 KEAP1 CYP4F2 VCAM1 MAJIN ATR NUFIP2 MCOLN1 OR13H1 PM20D1 MTUS2 ZNF521 USP9X CCKBR IRS4 FANCI CCDC47 PRDM16 TENM3 DHX30 UBE4A NLRP8 NOL3 MAVS EPPK1 VIRMA PKNOX2 USP19 PRDX2 USF2 SYT7 IGSF21 TAF15 PPP1R8 CELSR3 RRP8 SPEF1 TM9SF4 AGO2 CCDC88C LRATD1 HAND1 HHLA1 STPG2 MOB3A HMGCLL1 MTHFSD NEK6 TRPV2 OR4D5 ANXA5 NPR1 ZSCAN29

Column: NIHMS2208020-supplement-Table_S7.xlsx-Sheet1-Unnamed_8
Genes (28): PRPF8 NRAS TET2 CBL RUNX1 STAG2 NPM1 DNMT3A EZH2 FLT3 SRSF2 WT1 ASXL1 PTPN11 RAD21 BCORL1 ZRSR2 BCOR U2AF1 CEBPA GATA2 MYC PHF6 SMC1A SMC3 KRAS IDH2 IDH1
